Paper: PMC5704046
Source: Rummagene, which extracts columns of genes from supplementary tables. Genes are given as human symbols even where the study used another organism, and not in the table's order.

Column: main.nxml--Gene; mmc1.docx-2-Gene; mmc1.docx-3-Gene; mmc1.docx-4-Gene
Caption: of eBL risk was evaluated for in children < 9 vs. ≥ 9 years (**Table 2**)  Association between genotypes of index malaria resistance polymorphisms or their proxies with Burkitt Lymphoma, stratified by age groupAdjusted OR (95% CI)cIL10IL1ACD36SEMA3CHBBIFNAR1
Genes (6): CD36, HBB, IFNAR1, IL10, IL1A, SEMA3C

Column: mmc1.docx-0-Gene
Caption: Supplementary material
Genes (13): ACKR1, CD36, CR1, FCGR2A, HBB, IFNAR1, IFNGR1, IL10, IL1A, IL1B, IL4, LTA, MBL2

Column: mmc1.docx-1-Gene
Caption: Supplementary material
Genes (16): ACKR1, CD36, CR1, FCGR2A, HBB, ICAM1, IFNAR1, IFNGR1, IL10, IL1A, IL1B, IL4, LTA, MBL2, NOS2, PECAM1
